Source: Rummagene, which extracts columns of genes from supplementary tables. Genes are given as human symbols even where the study used another organism, and not in the table's order.

Genes (10): ARHGAP35, FN1, MAGEL2, MYH9, NF1, NODAL, NOTCH1, PTPN23, TNFRSF13B, ZSWIM6
Column: supp_mcs.a006180_Supplemental_Table_2_Additional_variants_of_interest.docx-0-Gene
Caption: Supplemental Material

Paper: PMC8958914
